Gene lists read by software from the paper's tables and supplementary files (Rummagene). Names were converted to human gene symbols, whatever the organism studied; row order is not kept.

Genes (10): F5, F8, F9, F11, F3, F2, F7, ATP5PF, F12, F10
Column: pharmaceutics-10-00161.nxml--Run

Paper: PMC6161171
